Paper: PMC11161258
Gene lists read by software from the paper's tables and supplementary files (Rummagene). Names were converted to human gene symbols, whatever the organism studied; row order is not kept.

Column: po-8-e2300597.nxml-TABLE_A1-Gene
Genes (5): MYOD1, SOX10, PAX7, MYOG, PAX3
